Paper: PMC4811491
Gene lists read by software from the paper's tables and supplementary files (Rummagene). Names were converted to human gene symbols, whatever the organism studied; row order is not kept.

Column: oncotarget-07-1707-s002.csv--Gene_SYMBOLS
Caption: and 443 probes representing 422 genes were found to be down regulated (Figure 3, **Supplementary Table 1**)
Genes (622): A4GALT AAAS ABCA10 ABCA5 ABCA6 ABCA8 ABCC11 ABCC8 ABHD11 ABLIM2 ACKR1 ACOT9 ACSBG1 ACTMAP ADGRG7 ADH1B ADISSP ADRA1B ADRB2 AFF2 AFMID AK7 AKR1B15 ALDH3A1 ALG2 ALOX15B AMPD1 AMPD3 ANAPC2 ANGPT2 ANK2 ANKHD1-EIF4EBP3 ANKRD29 ANKRD30A ANKRD36B ANO7 APOB APOBEC3H APPBP2 ARF1 ARHGAP26 ARHGAP8 ASPM ATAT1 ATOH8 ATP13A4 ATP2A1 ATPAF2 AUH BAG6 BCL7B BEND6 BEND7 BEST3 BHMT BIN3 BRD10 BRD3OS BTN1A1 BTNL9 C11orf65 C19orf33 C1orf115 C2orf15 C3 CA8 CACYBP CALML4 CALML5 CALML6 CALR CAMKMT CAMSAP3 CAPN9 CAPZA3 CARD8 CASQ1 CATSPER3 CBFA2T3 CBS CCDC167 CCDC39 CCDC71 CCDC78 CCL19 CCL21 CCL22 CCL28 CCN6 CCNE1 CCR6 CD247 CD300C CD300LG CD37 CD52 CD6 CD69 CDC14A CDC42EP1 CDC7 CDCA3 CDCA4 CDH16 CDH2 CDK3 CDK8 CDKN2A CDX1 CEMIP2 CENPE CENPM CFAP61 CFAP70 CFAP91 CHAF1B CHFR CHST6 CIB3 CITED2 CLDN2 CLEC12A CLEC4C CLIP2 CLN8 CNGA1 CNTNAP2 COL19A1 COL4A6 COL5A1 COPZ2 CORO2A COX6B2 CPSF1 CPXM2 CRNKL1 CSF2RB CSF3 CSMD2 CSN3 CTC1 CTDSP1 CTRB1 CUL7 CUX1 CUX2 CXCL2 CYP11A1 CYP3A5 CYP4F12 DACH1 DACT1 DCTN1 DDHD2 DEPTOR DHFR2 DHRS2 DHX8 DMD DNAJB12 DNMT3A DOC2A DOC2B DOCK3 DPYSL4 DSC3 DUXA EDA EDARADD EEFSEC EFEMP1 EIF5B ELANE ELF2 ELF5 ELP4 ELP5 EPB41L2 EPB41L4A EPB41L4B EPCAM EPN2 EPOR EPS15L1 ERAS ERBB3 ETV3L F10 FAM107A FAM110A FAM110D FAM178B FAM219A FAM221B FAM3B FAM9B FANCI FARSA FBXO9 FGF11 FGF8 FGFBP1 FHL5 FLYWCH1 FMO3 FMO5 FOXI1 FOXP4 FRAT1 FRS3 FSD1 FXYD6 FYCO1 FZD2 GADL1 GALNT3 GAP43 GCK GDI1 GFRA3 GFRAL GH2 GIMAP5 GIMAP7 GIN1 GJB2 GLB1 GLB1L2 GNMT GOSR1 GPBAR1 GPR12 GPR6 GRB7 GRHL1 GRIA4 GRN GSTM1 GSTM2 GSTT2B HAL HAS3 HCFC1R1 HDGF HELLS HEPACAM2 HES6 HGD HJURP HLA-DQB2 HLA-DRB4 HLF HMGCS2 HMMR HMOX1 HOGA1 HOMER2 HOXD13 HPS4 HSD17B2 HSH2D HSPB2 HVCN1 ICE2 IFT56 IFTAP IGFBP3 IL15RA IL18RAP IL20RA ILDR1 INO80B INVS IRAK4 ISLR ITGA11 ITGA3 ITGA5 ITGB6 ITGB8 ITIH5 ITPKA ITSN1 JSRP1 KCNB1 KCNMA1 KDELR3 KIF12 KIF20A KIF20B KLC1 KLK3 KLRD1 KMT5A KPNA1 KPNA4 KRT23 KRTAP4-7 KTN1 L3MBTL1 LALBA LAMA3 LAMC2 LAMTOR1 LDHD LEP LMNA LMNB1 LONRF3 LPAR4 LTF LY6H LYPD1 MAB21L2 MACO1 MAK MAML3 MAP3K3 MARVELD3 MCM2 MCM4 MCUR1 MECR MED23 MED8 MFAP2 MID1IP1 MIPOL1 MKI67 MOCS2 MPL MPP7 MRAP MRI1 MRPL49 MSI2 MTA2 MTMR3 MTOR MYEOV MYL7 MYO1D MYOM1 MZF1 N4BP2L1 NAA11 NAA40 NAA60 NCAPG NDRG2 NEFH NEK2 NFKBIZ NIBAN1 NID2 NME6 NPM2 NPTX2 NPY5R NR4A1 NR4A3 NRM NSUN7 NUDT6 NUDT7 NUF2 NUMB NUP98 NUSAP1 OGDH OGFRL1 OGG1 OPCML OR13H1 OR4C15 OR4K2 OR51B5 OR51V1 OR52K1 OR5P3 OTOL1 P2RX1 PABPN1 PAFAH2 PAQR4 PARD6B PARVB PATJ PCARE PCDHA4 PCDHGB6 PCOLCE PDE1A PDGFRA PDLIM7 PDXP PDZD2 PFN1 PGM5 PIGR PIP5K1B PITPNM1 PKD1L2 PKIB PKP2 PLAAT3 PLPP2 PMEL PNKD PNLDC1 PNMT PPARA PPEF1 PPIP5K1 PPP1R9A PPP2R2B PPY PRAF2 PRAME PRAMEF7 PREX2 PRIM1 PRODH PRPF38A PRSS53 PSG6 PSORS1C2 PTHLH PTTG1 RAB5C RAB9B RAI14 RALGPS2 RAP1GAP2 RAPGEF4 RASA2 RASL10B RASSF5 RASSF6 RBM28 RBM44 RCOR2 REEP4 RERGL RFC2 RFX4 RHCE RNASEH2A RNF170 RNF39 RNF43 ROPN1B RORC RSPO1 RTL3 RUNX2 S100P SAMHD1 SARNP SBK2 SCD5 SCN2A SCN4A SELENOW SERHL2 SERPINB1 SF3A2 SGK3 SGPP2 SH3BGRL3 SHANK2 SHMT1 SHROOM3 SIRAL1 SKA2 SLC11A1 SLC14A1 SLC19A3 SLC22A11 SLC23A2 SLC25A27 SLC26A3 SLC39A2 SLC45A3 SLC49A3 SLC4A8 SLC5A1 SLC6A8 SLC9B2 SLFN13 SLX4IP SLX9 SMOX SMYD1 SNX20 SNX25 SON SORBS1 SOX11 SOX17 SPATA6L SPNS3 SPTBN1 SPTLC1 SPTY2D1 SRARP SRRM4 ST8SIA4 ST8SIA5 STAB1 STAB2 STAM2 STARD3NL STEAP4 STK38L STKLD1 STON1 STRC STRN4 STX19 SULT1A1 SVOP SYN1 SYN2 SYTL2 TADA3 TAFA4 TANC2 TAOK3 TBC1D10B TBC1D17 TBC1D3C TCEAL6 TENM4 TENT5C TEX29 TFG TGFA TGFB1 THY1 TIE1 TIGD1 TM9SF1 TMEM119 TMEM17 TMEM208 TMEM220 TMEM263 TMEM45B TMEM71 TMEM91 TMEM98 TNFRSF13B TNFSF10 TNIP3 TNNT2 TOP1MT TPD52 TPM2 TRIM39 TRIM74 TRMT2B TROAP TRPM6 TSPAN32 TSPO TTC36 TTC39B TTC9C TUBA1B TUBA4A TUBAL3 TUBB2A TUBB3 TXLNG TXNDC17 TXNRD1 UBALD2 UBASH3A UBE2C UBE2T UBE3A UBL7 UCP3 UFM1 UGT2B11 UGT2B28 UHRF1 UNC5A UNKL UQCRH UTRN VCAM1 VEGFA VPS37D VPS8 VWA5B1 WDR17 WDR7 WHR1 WIPF1 WWOX XRCC1 YIPF3 ZBP1 ZBTB16 ZBTB39 ZFPL1 ZFR2 ZMAT1 ZNF155 ZNF177 ZNF236 ZNF362 ZNF449 ZNF493 ZNF683 ZNF703 ZNF785 ZNF789 ZNF831 ZYX
